Paper: PMC7941714
Source: Rummagene, which extracts columns of genes from supplementary tables. Genes are given as human symbols even where the study used another organism, and not in the table's order.

Column: 12885_2021_Article_7995.nxml--mRNA
Caption: STRING database. The PPI network was visualized by Cytoscape and included 265 nodes and **1**  Top 30 hub genes in the PPI networkCCNE1CEP55RACGAP1ESPL1RAD51AP1E2F7CCNFCLSPNKAT2BMET
Genes (10): CCND1, BIRC5, MCM7, VEGFA, MYC, CHEK1, EZH2, CCNB1, MKI67, CCNA2

Column: 12885_2021_Article_7995.nxml--mRNA_1
Caption: STRING database. The PPI network was visualized by Cytoscape and included 265 nodes and **1**  Top 30 hub genes in the PPI networkCCNE1CEP55RACGAP1ESPL1RAD51AP1E2F7CCNFCLSPNKAT2BMET
Genes (10): PCNA, TRIP13, MYBL2, CDC25A, CDKN1A, DLGAP5, E2F1, KIF23, KPNA2, RRM2

Column: 12885_2021_Article_7995.nxml--mRNA_2
Caption: STRING database. The PPI network was visualized by Cytoscape and included 265 nodes and **1**  Top 30 hub genes in the PPI networkCCNE1CEP55RACGAP1ESPL1RAD51AP1E2F7CCNFCLSPNKAT2BMET
Genes (10): ESPL1, CCNE1, CEP55, RACGAP1, CCNF, CLSPN, RAD51AP1, E2F7, KAT2B, MET

Column: 12885_2021_7995_MOESM3_ESM.docx-0-Variable
Caption: using 2489 lncRNA-miRNA pairs and 1148 miRNA-mRNA pairs using Cytoscape software. The association of 15**3**  Additional file 3. Univariate and multivariable Cox regression analysis of RNAs involved in the ceRNA network
Genes (28): PGCKA1, CD36, RGS16, TUBB2A, JAZF1, TPM2, HAND1, PPARGC1A, BIRC5, ACOX1, SPTBN2, CHRDL1, CCNF, RIMS3, CCNB1, OSBPL3, CXXC5, PCSK5, NCS1, MOB3B, FJX1, PBXIP1, FOXD1, SNCG, VEGFA, SALL4, CCNA2, KPNA2
